Gene lists read by software from the paper's tables and supplementary files (Rummagene). Names were converted to human gene symbols, whatever the organism studied; row order is not kept.

Genes (12): C6, C9, TBL1XR1, C2, C5, PLAC8, SUPT20H, C7, BBS9, C3, C4A, C12orf57
Column: HEX-26-.nxml--Number
Caption: 2022. The characteristics of the participants are presented in Table 1. Tables 2 and **3**  The detailed information of stroke caregivers (n2 = 21)C1C2C3C4C5C6C7C8C9C10C11C12C13C14C15C16C17C18C19C20C21

Paper: PMC10632628
